Gene lists read by software from the paper's tables and supplementary files (Rummagene). Names were converted to human gene symbols, whatever the organism studied; row order is not kept.

Genes (8): BGLAP, CD34, DLL4, HES1, KDR, NOTCH1, RUNX2, SPP1
Column: 12951_2024_2714_MOESM1_ESM.docx-0-Gene

Paper: PMC11253409
